Paper: PMC5564818
Gene lists read by software from the paper's tables and supplementary files (Rummagene). Names were converted to human gene symbols, whatever the organism studied; row order is not kept.

Column: oncotarget-08-49931-s002.docx-0-Nearby_gene
Caption: addition, we identified some nearby coding genes that may be regulated by these lincRNAs (**Supplementary Table 1**)
Genes (50): CAMKK2 SLC19A1 ABCB8 DMAC1 GHSR ANKRD53 RUFY4 CEP85 SLC25A37 KREMEN1 IRF2 ANKRD13A CERS4 OSBPL5 STK40 NUTM2D TXNRD1 TFDP1 EPHA8 MRGPRX3 NEO1 WEE2 A1BG TOLLIP NIPA2 PRG2 TPST1 HBE1 ZNF326 CSGALNACT1 RAB3IP TOP1MT HSP90AB1 NFATC4 ITGB2 WIPI1 ARL2 FMNL1 BAGE3 SAP30 RPN1 BRD4 FCRL4 TMEM171 ZNF33B ADAM9 SPTB DNAL1 NUP35 HDGF
